Paper: PMC12375932
Gene lists read by software from the paper's tables and supplementary files (Rummagene). Names were converted to human gene symbols, whatever the organism studied; row order is not kept.

Column: Table2.xlsx-Sheet1-Unnamed_1
Genes (41): C12orf75, NASP, RPN1, ABCC5, GRK6, NT5DC2, ACLY, ALX1, MYB, FBXO43, MSH2, PLEKHA8, NUP107, SET, MPP4, SSR2, VMP1, RUMY1, CFAP61, CCDC97, CCT6A, SPDYA, DVL3, EFTUD2, RASSF3, NDE1, NDOR1, CCNB2, NXPH4, POLR1A, SLC25A39, SPAG5, DNAJC5, DDIAS, HAVCR1, PAQR4, AURKB, LHX4, ZNF93, XRCC6, RAD1

Column: Table3.xlsx-Sheet1-Appendix_Table_3_ABCC5_Clinical_Scoring_Model_Gene
Genes (41): NDOR1, ACLY, NDE1, PLEKHA8, VMP1, CCT6A, DVL3, CCNB2, MSH2, XRCC6, DDIAS, LHX4, SPDYA, MYB, NUP107, RPN1, RAD1, C12orf75, NASP, SET, RUMY1, EFTUD2, POLR3A, DNAJC5, SLC25A39, CCDC97, PAQR4, RASSF3, MPP4, SSR2, FBXO43, ZNF93, CFAP61, SPAG5, AURKB, NT5DC2, HAVCR1, ALX1, NXPH4, GRK6, ABCC5
